Source: Rummagene, which extracts columns of genes from supplementary tables. Genes are given as human symbols even where the study used another organism, and not in the table's order.

Genes (9): COL3A1, SKI, SMAD3, MYLK, TGFBR1, FBN1, TGFBR2, MYH11, ACTA2
Column: 12967_2016_870_MOESM1_ESM.docx-0-Gene

Paper: PMC4855821
